Gene lists read by software from the paper's tables and supplementary files (Rummagene). Names were converted to human gene symbols, whatever the organism studied; row order is not kept.

Genes (18): FIBP, ZFYVE19, KLC2, SF3B2, CTSF, RPUSD2, LOC124902694, RMDN3, RAD51, DNAJC17, RPAP1, GAL3ST3, PACS1, CCDC32, YIF1A, CST6, CNIH2, CTSW
Column: Table1.xlsx-Table_S9-Unnamed_5

Genes (9): KNL1, GCHFR, SPINT1, EIF1AD, RMDN3, YIF1A, GAL3ST3, BANF1, PACS1
Column: Table1.xlsx-Table_S10-Unnamed_5

Paper: PMC13558399
